Paper: PMC4496331
Source: Rummagene, which extracts columns of genes from supplementary tables. Genes are given as human symbols even where the study used another organism, and not in the table's order.

Column: NIHMS646905-supplement-Supplementary___Appendix__online_only_material__etc___1.doc-0-Gene_name
Caption: least 5 alternate allele reads. Sequencing coverage of the 56 genes is listed in **Supplementary Table S1**
Genes (56): ACTA2, ACTC1, APC, APOB, BRCA1, BRCA2, CACNA1S, COL3A1, DSC2, DSG2, DSP, FBN1, GLA, KCNH2, KCNQ1, LDLR, LMNA, MEN1, MLH1, MSH2, MSH6, MUTYH, MYBPC3, MYH11, MYH7, MYL2, MYL3, MYLK, NF2, PCSK9, PKP2, PMS2, PRKAG2, PTEN, RB1, RET, RYR1, RYR2, SCN5A, SDHAF2, SDHB, SDHC, SDHD, SMAD3, STK11, TGFBR1, TGFBR2, TMEM43, TNNI3, TNNT2, TP53, TPM1, TSC1, TSC2, VHL, WT1

Column: nihms646905.pdf-1-Gene
Genes (5): LMNA, MSH2, MUTYH, MYBPC3, MYLK
